Paper: PMC8860275
Gene lists read by software from the paper's tables and supplementary files (Rummagene). Names were converted to human gene symbols, whatever the organism studied; row order is not kept.

Column: 13567_2022_Article_1030.nxml--Gene_ID
Caption: modified to capture all currently predicted transcript variants for target RefSeq mRNA sequences (Table **1**)  Porcine specific primer sequences used for qPCR414,396HMBSPPIASDHA100,628,048CDK1CDK2CDK4CDKN1ACDKN1CCDKN2DGADD45APERPSIVA1
Genes (12): CDK1, CDK2, CDK4, CDKN1A, CDKN1C, CDKN2D, GADD45A, HMBS, PERP, PPIA, SDHA, SIVA1
